Paper: PMC2383880
Gene lists read by software from the paper's tables and supplementary files (Rummagene). Names were converted to human gene symbols, whatever the organism studied; row order is not kept.

Column: 1752-0509-2-36-S1.xls-Sheet1-Unnamed_4
Caption: A list of interactions to be mapped was compiled [see Additional file **1**]  Additional file 1Pathway interaction list. Interactions included in the pathway map are listed (in no particular order) in this data file. Official HGNC (human gene nomenclature committee) gene symbols are used to name the interacting components along with a brief description of the type of interaction and its cellular location. Entrez gene IDs of interacting components are also provided as are the PubMed IDs of the reference(s) supporting each interaction  Click here for file
Genes (67): BAK1, BAX, CASP3, CASP8, CCL5, CHUK, CIITA, CXCL10, CXCL11, CXCL9, CYBB, DIABLO, EIF2AK2, FASLG, GBP1, H4C14, HLA-B, ICAM1, IFIT1, IFIT2, IFNA1, IFNAR1, IFNAR2, IFNB1, IFNG, IFNGR1, IKBKB, IL12B, IL15, IL1B, IL1R1, IRAK1, IRAK2, IRAK4, IRF1, IRF3, IRF5, IRF7, IRF9, JAK1, JAK2, MAP3K14, MYD88, NOS2, OAS1, PLSCR1, PSMB9, RIPK1, RIPK3, SP100, STAT1, STAT2, TAB1, TAP1, TBK1, TICAM1, TICAM2, TLR2, TLR6, TLR7, TLR9, TNFRSF1B, TNFSF10, TOLLIP, TRAF2, TRAF6, TYK2

Column: 1752-0509-2-36-S1.xls-Sheet2-TNF
Genes (13): BCL2, BID, CHUK, IKBKB, MAP3K14, MAP3K7, NFKBIA, PRKCZ, RPS6KA5, TBK1, TNF, TNFRSF1B, TRAF2

Column: 1752-0509-2-36-S5.xls-All-DPM_Pathway
Caption: a 3-D network of transcripts identified as being differently expressed following Ifng stimulation (Figure **5**)  Additional file 5Interferon gamma regulated genes. A summary of the analysis of the 58 genes present on both the pathway map and in a transcriptional network of differentially expressed genes following Ifng stimulation. A transcriptional network of all differentially expressed genes (above 1.6 fold change) was constructed and clustered using the graph-based clustering algorithm MCL set at an inflation value of 2.2. This resulted in 26 different clusters, which were then assigned a description of the co-expression pattern they represent over the time course. The cluster numbers and the descriptions of co-expression pattern are shown in this data sheet for the genes present on the pathway diagram. 3 of these genes did not appear in any cluster. Also included in this table is a summary of the gene expression changes according to annova and Empirical Bayes calculations. RMA normalized expression values are included for each gene across the time course as are gene descriptions and GO (gene ontology) annotations for the 58 genes  Click here for file
Genes (57): BCL3, BID, BIRC3, CASP1, CASP4, CCL5, CD40, CFLAR, CXCL10, CXCL11, CXCL9, DAXX, FAS, GBP1, H4C14, ICAM1, IER3, IFIT1, IFIT2, IL15, IL1B, IRAK2, IRF1, IRF2, IRF5, IRF7, IRF8, JAK2, LMNA, MYD88, NFKB1, NFKB2, NFKBIA, PRKCD, PSMB9, RELA, RIPK1, RIPK3, SOCS1, SOCS3, SOD2, STAT1, STAT2, TAP1, TBK1, TICAM1, TLR2, TLR3, TLR6, TLR7, TLR9, TNF, TNFRSF1A, TNFSF10, TNFSF13B, TRAF1, TRAF2
